Paper: PMC10926661
Source: Rummagene, which extracts columns of genes from supplementary tables. Genes are given as human symbols even where the study used another organism, and not in the table's order.

Column: 12935_2024_Article_3280.nxml-Table_1-Unnamed_0
Genes (6): SRSF3, SRPK1, SRSF1, SRPK2, SRSF6, SRSF2
